Paper: PMC11537924
Gene lists read by software from the paper's tables and supplementary files (Rummagene). Names were converted to human gene symbols, whatever the organism studied; row order is not kept.

Column: Table_1.xlsx-S3-Unnamed_4
Genes (7): SORD, DNAJC1, JMJD1C, CARMIL1, HSD17B12, BCL11A, LTA
